Paper: PMC6420820
Source: Rummagene, which extracts columns of genes from supplementary tables. Genes are given as human symbols even where the study used another organism, and not in the table's order.

Column: v1.xml--Disorder
Genes (15): CACNA1G CCDC88C FGF14 TTBK2 TGM6 ELOVL4 TRPC3 ELOVL5 KCNC3 PRKCG AFG3L2 SPTBN2 EEF2 MME PDYN
